Paper: PMC12874568
Source: Rummagene, which extracts columns of genes from supplementary tables. Genes are given as human symbols even where the study used another organism, and not in the table's order.

Column: mmc1.docx-3-Genes
Genes (8): EGFR PIK3CA SMAD4 GNAS TP53 MET KRAS CDKN2A
